Paper: PMC10776601 (part 35 of 47)
Source: Rummagene, which extracts columns of genes from supplementary tables. Genes are given as human symbols even where the study used another organism, and not in the table's order.

Column: 41598_2024_51427_MOESM2_ESM.xlsx-16_shMfn1_TMZ_Jensen_Enrichr-Unnamed_19
Caption: DMSO and shMfn1 TMZ cells, respectively, detected in three replicates per condition (Supplementary Dataset **S1**)  Supplementary Dataset S1
Genes (303): ABCF1, ACOT1, ACP1, ACP6, ACTG1, ACTG2, ACTL6A, ACTR1A, ACTR1B, ADAMTS1, AGA, AIFM1, AKR1B1, ALB, ANXA2, AP1G1, AP1M1, AP2A1, AP2A2, AP2M1, APEX1, APOE, APRT, ARCN1, ARPC5L, ATIC, ATP1A1, ATP6AP1, ATP6V1E1, B2M, BAG6, BAX, BMP1, C1QBP, CA14, CALD1, CALR, CANX, CAPN2, CAPRIN1, CAPZA1, CAPZA2, CASP3, CASP8, CBX3, CCL5, CCT3, CCT7, CCT8, CD44, CDC42, CDH2, CDK2, CDV3, CFL1, CFL2, CKB, CLIC1, COL1A1, COPZ1, COTL1, CP, CREG1, CRK, CST3, CTNNA1, CTNNB1, CTSB, CTSD, CTTN, CUL4B, DAG1, DDX17, DDX39B, DLD, DNAJA1, DNAJA2, DNAJB11, DNM1L, DNM2, DPP7, DPYSL2, DPYSL3, EEF1A1, EEF1A2, EEF1D, EIF3B, EIF4B, EIF4E, EIF5B, ENO1, ENO3, ENPP2, EPN2, ERC1, ESD, FAT1, FBLN5, FLNA, FLNB, FLNC, GALC, GANAB, GAPDH, GART, GM2A, GNAI2, GNAS, GPC1, GPNMB, GRB2, GSPT1, GUSB, H4C1, HADH, HK1, HK3, HMCN1, HNRNPA1, HNRNPAB, HNRNPC, HNRNPH1, HNRNPL, HNRNPR, HNRNPU, HPRT1, HSP90AA1, HSPA4, HSPA8, HSPD1, HSPH1, IGF2R, IGFBP7, IMPDH2, KHSRP, KIF5B, KTN1, LAMP1, LAMP2, LAP3, LCP1, LDHA, LDHB, LDLR, LGALS1, LGALS3, LMNA, MAD2L1, MAGOH, MANF, MAP2K1, MAP4, MAPK1, MAPK3, MAPK9, MCM2, MCM4, MCM6, ME1, MET, MGAT5, MIF, MOB1A, MPRIP, MYH9, NAA15, NAA25, NASP, NCALD, NDRG1, NES, NEU1, NIF3L1, NME1, NPEPPS, NRCAM, NRDC, P4HB, PAFAH1B1, PAICS, PCBP1, PCBP2, PDIA3, PDIA4, PDLIM5, PEPD, PFKL, PFKP, PGLS, PGM1, PHGDH, PKM, PLAU, PLS1, PNP, PPP1CA, PPP1R7, PPP3CA, PPT1, PRDX1, PRDX2, PRDX5, PRKAR1A, PRKG1, PSMA7, PSMB1, PSMB2, PSMB3, PSMB4, PSMB5, PSMB7, PSMC2, PSMC3, PSMD4, PSMD6, PSMD8, PSMD9, PTGDS, PTS, PURA, QSOX1, RAB11B, RAB7A, RAC1, RAP2B, RBBP4, RBBP7, RBM3, RCN1, RHOA, RPL10A, RPL27, RPL28, RPL34, RPL38, RPL6, RPS10, RPS11, RPS14, RPS16, RPS19, RPS2, RPS20, RPS25, RPS3, RTN4, RUVBL1, RUVBL2, S100A10, SCLY, SCP2, SCPEP1, SDCBP, SDF4, SDHA, SERBP1, SERPINB6, SERPINE2, SERPINH1, SFPQ, SH3GL1, SIL1, SMPD1, SNCA, SNX1, SNX2, SNX5, SOD1, SPP1, SPTAN1, SPTBN1, SRI, SRRM1, ST3GAL1, SYNCRIP, SYNGR1, SYNPO, TALDO1, TF, TFG, THOP1, TIMP1, TIMP2, TMPO, TPI1, TPT1, TRNT1, TUBB2A, TUBB3, TUBB4B, TXNDC17, TXNDC5, UBA1, UCHL1, UGP2, USP5, VDAC1, VIM, VPS35, XPO1, XRCC5, YKT6, ZYX

Column: 41598_2024_51427_MOESM2_ESM.xlsx-16_shMfn1_TMZ_Jensen_Enrichr-Unnamed_20
Caption: DMSO and shMfn1 TMZ cells, respectively, detected in three replicates per condition (Supplementary Dataset **S1**)  Supplementary Dataset S1
Genes (279): AAK1, ABCF1, ABI1, ACLY, ACP1, ACTG1, ACTG2, ACTL6A, ACTN1, ACTR1B, ACTR3, ADH5, AIFM1, ALB, ALDH2, ALDOA, ANXA6, AP1G1, AP1M1, AP2B1, AP2M1, AP2S1, APEX1, APOE, ARHGDIA, ARHGDIB, ARPC5L, ARSA, ARSB, ATIC, ATP5MF, ATP6V1E1, ATP6V1H, B2M, BAG6, BCL2L13, BMP1, BUB3, CA14, CAND1, CANX, CAPN2, CAPZA2, CAPZB, CASP3, CASP8, CBX3, CCT2, CCT7, CD44, CD9, CDC42, CDH2, CFL1, CFL2, COL5A1, COPG1, COTL1, CRK, CST3, CTNNB1, CTSB, CTSD, CTTN, CUL4B, CYB5A, DAG1, DBI, DCPS, DDX39B, DNAJA2, DNAJB11, DNM1L, DNM2, DPYSL2, DYNLL1, DYNLRB1, EIF3I, EIF4E, EIF4G1, EIF5A, EIF5B, EIF6, ENG, ENO1, ENO3, ENPP2, EPN2, ERAP1, ERC1, ESD, ETFA, EZR, FAT1, FDPS, FLNA, FLNB, FLNC, G3BP1, GANAB, GAPDH, GART, GM2A, GPC1, GPNMB, GRB2, GSN, GUSB, HADHB, HINT1, HMOX1, HNRNPA2B1, HNRNPD, HPRT1, HSP90AA1, HSP90B1, HSPD1, HSPH1, IGF2R, IGFBP7, ILF3, IMPA1, IPO5, KARS1, KCTD12, KHSRP, KIF5B, KPNA2, KRT7, LAMP1, LAMP2, LCP1, LDLR, LGALS1, LGALS3, LIPA, LMAN2, LMNA, LTA4H, MAP4, MAPK1, MAPK3, MAT2A, MCM3, MCM5, MCM6, MDH2, ME1, MET, MFGE8, MLANA, MTAP, MYH10, MYH9, MYL6, NAA15, NAGLU, NAMPT, NEU1, NPEPPS, NRAS, NRCAM, NRDC, NSF, NUCB1, PDCD6IP, PDIA3, PDLIM5, PFKL, PFKM, PFKP, PFN1, PGD, PGK1, PGK2, PGLS, PGP, PHGDH, PIN1, PLAU, PLBD2, PLS3, PNP, PPA1, PPIA, PPIB, PPP1R7, PPP2R1A, PPP2R2A, PRDX5, PRMT1, PSAT1, PSMA1, PSMA3, PSMA6, PSMB1, PSMB4, PSMB5, PSMC3, PSMD2, PSMD4, PSMD6, PSMD7, PSMD9, PTGDS, QSOX1, RAB7A, RCC2, RCN1, RHOA, RPL13, RPL18, RPL18A, RPL23, RPL34, RPL6, RPL7, RPS10, RPS11, RPS13, RPS14, RPS17, RPS19, RPS25, RPS27A, RPS3, RPS4X, RUVBL1, RUVBL2, S100A10, SCP2, SDF2, SDF4, SELENBP1, SERPINH1, SH3GL1, SIAE, SIL1, SIRPA, SMPD1, SNCA, SNRPA, SNRPD3, SNRPE, SNX2, SNX3, SNX5, SRI, STIP1, STRAP, STX7, SYNCRIP, SYNPO, TALDO1, TCEA1, TCN2, TF, TIMP1, TIMP2, TKT, TLN1, TLN2, TMPO, TNPO2, TPD52, TPM1, TUBB3, U2AF2, UBA1, UBE2N, UBE2V2, UGGT1, UGP2, VCL, VDAC1, VPS28, VPS35, XPO1, YWHAG

Column: 41598_2024_51427_MOESM2_ESM.xlsx-16_shMfn1_TMZ_Jensen_Enrichr-Unnamed_21
Caption: DMSO and shMfn1 TMZ cells, respectively, detected in three replicates per condition (Supplementary Dataset **S1**)  Supplementary Dataset S1
Genes (272): AAK1, ABI1, ACP1, ACTN1, ACTR3, ADAMTS1, ADH5, AGA, AKR1B10, ALB, ALDOA, ANXA1, ANXA2, ANXA6, AP1B1, AP1G1, AP1M1, AP2M1, AP2S1, APEX1, ARCN1, ARFIP1, ARPC5L, ARSA, ATIC, ATP6V1C1, ATP6V1E1, B2M, BAX, BROX, BUB3, C1QBP, CA6, CADM1, CALR, CAP1, CAPN2, CAPZB, CASP3, CASP8, CBR3, CBX3, CCL5, CCT6B, CD9, CDH2, CFL1, CLIC1, COL5A1, COPG2, COTL1, COX6B1, CPE, CRK, CTNNB1, CTPS1, CTSB, CYB5A, CYB5R3, DAG1, DBNL, DDX39A, DDX39B, DLD, DNAJB11, DNAJC9, DNM1L, DNM2, DPYSL2, DPYSL3, DYNLL1, EEF1A2, EFHD2, EIF3L, EIF4B, EIF4E, EIF4G1, EIF5, EIF5A, ENAH, ENG, ENO1, ENO2, ENO3, ENPP2, EOGT, EPN2, ERC1, EZR, FDPS, FLNA, FLNB, FLNC, GANAB, GART, GM2A, GMDS, GNB1, GNPDA1, GNPDA2, GPNMB, GRB2, GUSB, H3-3A, H4C1, HADH, HMOX1, HNRNPA1, HNRNPC, HNRNPD, HNRNPU, HPRT1, HSP90AA1, HSPA1A, HSPA1L, HSPA8, HSPD1, HSPG2, IDH3A, IMPA1, KARS1, KHSRP, KIF5B, KPNA4, KRT7, LAMP1, LAMP2, LCP1, LDHA, LDHB, LGALS1, LGALS3, LGMN, LMNA, MAN2B1, MAP1B, MAP2K1, MAP4, MAPK1, MAPK3, MAPRE1, MCM4, MCM6, ME1, MIF, MPRIP, MSN, MYH9, NAA15, NAGLU, NAMPT, NEU1, NPC2, NRCAM, NRDC, NSF, OXCT1, P4HB, PAFAH1B1, PARK7, PCBP2, PCMT1, PDCD6IP, PDIA3, PDIA4, PDIA6, PDLIM5, PFKM, PFKP, PFN1, PGK1, PGLS, PGM1, PGM2, PGP, PHGDH, PICALM, PKLR, PLA2G2E, PLAU, PLEC, PLS1, PLS3, PNP, POSTN, PPA1, PPIA, PPIB, PPIC, PPIH, PPP2R1A, PRDX5, PRKG1, PSAP, PSAT1, PSMB1, PSMB4, PSMB5, PSMC4, PSMD3, PSMD5, PSMD9, PSME2, PTGES3, RAB7A, RAC1, RAN, RANGAP1, RBBP4, RBBP7, RCN1, RPL18A, RPL6, RPL7, RPS11, RPS12, RPS13, RPS14, RPS15A, RPS16, RPS17, RPS19, RPS2, RPS3, RPS3A, RPS5, RRM2, RUVBL2, S100A10, SCP2, SDF2, SDF4, SERPINH1, SIL1, SKP1, SLC25A5, SMPD1, SNCA, SNRPD2, SNRPN, SNX1, SNX3, SNX5, SNX6, SPP1, SPTAN1, SPTBN1, SYNCRIP, SYNPO, TAGLN2, TCP1, TFG, THBS1, TIMP1, TIMP2, TKT, TLN1, TMOD3, TMPO, TPM1, TUBB3, TXNDC5, U2AF2, UAP1L1, UGP2, VCL, VDAC1, VPS35, WASF2, XPO1, YWHAG, ZYX

Column: 41598_2024_51427_MOESM2_ESM.xlsx-16_shMfn1_TMZ_Jensen_Enrichr-Unnamed_22
Caption: DMSO and shMfn1 TMZ cells, respectively, detected in three replicates per condition (Supplementary Dataset **S1**)  Supplementary Dataset S1
Genes (266): ABI1, ACO1, ACOT1, ACTL6A, ACTN1, ACTN4, ACTR2, ADAMTS1, AGA, AGRN, AIFM1, ALB, ANXA1, ANXA2, ANXA5, ANXA6, AP1B1, AP1G1, AP1M1, AP2M1, AP2S1, APOE, APRT, ARCN1, ARFIP1, ARHGDIA, ARHGDIB, ASS1, ATP6AP1, ATP6V1B2, ATP6V1C1, ATP6V1E1, ATP6V1H, B2M, BIN1, BROX, C1QBP, CALR, CAPN2, CASP3, CASP8, CCL5, CCT3, CD44, CD9, CDC42, CDH2, CDK2, CDV3, CFL1, CFL2, CKAP5, COL5A1, COPG1, COPZ1, CTNNA1, CTNNB1, CTSB, CYB5R3, DAG1, DBNL, DCXR, DKK3, DNAJA2, DNM1L, DPYSL2, DPYSL3, DYNLRB1, EIF2S2, EIF4E, EIF4G1, EIF5B, ENO2, ENPP2, ENPP5, EPDR1, ERAP1, ERC1, ERP29, EWSR1, EZR, FDPS, FIS1, FKBP4, FLNA, FLNB, FLNC, GALK1, GBP2, GLB1, GLRX3, GNAS, GNPDA1, GNPDA2, GOT1, GOT2, GPC1, GPNMB, GUSB, H3-3A, HADH, HARS2, HGS, HMCN1, HMOX1, HNRNPA1, HNRNPH1, HNRNPR, HNRNPU, HSP90AA1, HSPA4, HSPA8, HSPD1, HYOU1, IDH3A, IPO9, ITPA, KCTD12, KIF5B, KPNA4, KPNB1, LAMP2, LAP3, LDLR, LGALS1, LGALS3, LGMN, LIPA, LMNA, LRRFIP1, MAP1B, MAP2K1, MAP4, MAPK1, MAPK3, MCM2, MCM3, MCM5, ME1, MFGE8, MGAT5, MLANA, MPRIP, MYH10, MYH9, NAA15, NES, NME1, NMT1, NPEPPS, NPLOC4, NRDC, NUCLEOLIN, P4HB, PCBP1, PDCD6IP, PDIA6, PDLIM5, PFKP, PGK1, PGK2, PGLS, PGM1, PGM2, PHGDH, PLAU, PLBD2, PLEC, PLS1, PLS3, PLTP, PPIA, PPP1R7, PRDX1, PRDX2, PRDX4, PRDX5, PRKG1, PSAP, PSAT1, PSMA1, PSMC1, PSMC4, PSMD1, PSMD4, PSMD6, PSMD7, PSMD8, PTGDS, PURA, RAB7A, RAC1, RAN, RANBP1, RANGAP1, RAP1B, RAP2B, RDX, RPL15, RPL18A, RPL26, RPL6, RPL7, RPS10, RPS11, RPS16, RPS19, RPS2, RPS20, RPS7, RPS9, RPSA, RRM2, RUVBL1, RUVBL2, SAE1, SCLY, SCP2, SDF2, SDHA, SERPINF1, SF3B1, SH3BGRL3, SH3GL1, SIRPA, SKP1, SMPD1, SNCA, SND1, SNRPD2, SNRPE, SNX2, SNX3, SORD, SORT1, SPP1, SPTAN1, SPTBN1, STUB1, STX7, SUGT1, SYNPO, TALDO1, TCN2, THOP1, TIMP1, TKT, TLN1, TMPO, TPI1, TPM4, TPT1, TRIM28, TRNT1, TSNAX, TUBB3, TUFM, U2AF2, UGP2, VCL, VDAC1, VPS28, VPS35, WASF2, XRCC5, YWHAG

Column: 41598_2024_51427_MOESM2_ESM.xlsx-16_shMfn1_TMZ_Jensen_Enrichr-Unnamed_23
Caption: DMSO and shMfn1 TMZ cells, respectively, detected in three replicates per condition (Supplementary Dataset **S1**)  Supplementary Dataset S1
Genes (236): ABI1, ACO1, ACP1, ACTN1, ADSL, AGA, AIFM1, ALB, ANXA1, ANXA2, ANXA5, ANXA6, AP1B1, AP1G1, AP2B1, AP2M1, AP2S1, APEX1, APLP2, APOD, APOE, APRT, ARFIP1, ARPC2, ARPC4, ARSB, ATP6V0D1, ATP6V1B2, ATP6V1C1, ATP6V1H, B2M, BAG6, C1QBP, CA14, CALR, CALU, CAP1, CAPN2, CASP3, CBX1, CCT2, CD44, CD9, CFL1, CFL2, CKAP5, CKB, CLIC1, CNPY3, COPE, COPZ1, CPE, CRK, CTNNB1, CTPS1, CTSD, CYCS, DAG1, DBNL, DCPS, DDB1, DDX17, DLD, DNAJB11, DNM1L, DNM2, DPYSL2, DPYSL3, DYNLL1, EFHD2, EIF2A, EIF2S1, EIF4B, EIF5A, ENG, ENO1, ENO3, ENPP2, ERC1, EWSR1, EZR, FBXO2, FDPS, FKBP4, FLNA, FLNB, FLNC, FN1, FUS, GAA, GAPDH, GLRX3, GM2A, GPC1, GPNMB, GRB2, GSR, GSTO1, HADH, HADHB, HINT1, HMCN1, HMOX1, HNRNPA2B1, HSP90AA1, HSPA4, HSPA8, HSPG2, IDH2, IGF2R, ILF2, IMPA1, KIF5B, KRT7, LAMB1, LAMP1, LAMP2, LCP1, LDHA, LDHB, LDLR, LIPA, LMAN2, LMNA, LTA4H, MAGOH, MAN2B1, MANBA, MAP1B, MAP2K1, MAP4, MAPK1, MAPK3, MAPRE1, MCAM, MCM6, ME1, MET, MFGE8, MPRIP, MYH10, MYH9, NAA15, NEU1, NMT1, NPEPPS, NPM1, NRCAM, NSF, NUCB1, NUCLEOLIN, P4HB, PAFAH1B1, PCBP1, PDIA3, PDLIM5, PFKM, PGAM1, PGD, PGK2, PGM1, PGM2, PHGDH, PIN1, PLAU, PLS1, PLS3, PPIB, PRKG1, PSAP, PSMB5, PSMD1, PSMD2, PSMD4, PSMD8, PSMD9, QSOX1, RAB7A, RAC1, RAN, RHOA, RPL13, RPL15, RPL18A, RPS10, RPS11, RPS12, RPS16, RPS2, RPS3, RPS4X, RPS5, RPS6, RPS7, RUVBL1, SAE1, SCP2, SERPINF1, SF3A1, SF3B1, SFN, SH3BGRL3, SH3GL1, SIL1, SIRPA, SKP1, SMPD1, SNCA, SNRPD2, SNRPE, SNX5, SORBS1, SORD, SPTBN1, ST3GAL1, STUB1, SUGT1, SYNPO, TIMP1, TIMP2, TM4SF1, TPI1, TRIM28, TSN, TUBB3, UBA1, UCHL5, UGGT1, UGP2, VAPA, VAT1, VCL, VIM, VPS35, YWHAG, YWHAH

Column: 41598_2024_51427_MOESM2_ESM.xlsx-16_shMfn1_TMZ_Jensen_Enrichr-Unnamed_24
Caption: DMSO and shMfn1 TMZ cells, respectively, detected in three replicates per condition (Supplementary Dataset **S1**)  Supplementary Dataset S1
Genes (232): AAK1, ABCF1, ACO1, ACOT7, ACTL6A, ACTN4, ALB, ANXA1, ANXA2, ANXA5, ANXA6, AP1M1, AP2B1, AP2M1, AP2S1, APLP2, APOE, ARFIP1, ATP1B3, ATP6AP1, ATP6V0D1, ATP6V1E1, ATP6V1H, ATXN2L, B2M, BAX, BUB3, CA14, CA6, CACYBP, CANX, CAP1, CASP3, CBX3, CD44, CD9, CDK2, CFL2, CKB, CLIC1, COPE, COPG2, COPZ1, CORO7, CTNNA1, CTNNB1, CYB5A, DAG1, DBNL, DCPS, DCXR, DDB1, DDX39B, DNAJB11, DNM1L, DPYSL2, DPYSL3, DRG1, DYNC1LI1, DYNLL1, DYNLL2, DYNLRB1, EEF1A1, EEF1A2, EEF1G, EEF2, EHD1, EIF2A, EIF3F, EIF5B, ENAH, ENG, ENO2, ENO3, ERC1, ESD, ETF1, EZR, FBXO2, FDPS, FLNB, FLNC, GAPDH, GART, GLRX3, GNB1, GPD1, GSN, GSR, GSTM5, GUSB, H3-3A, HADH, HDGF, HMCN1, HNRNPA3, HSP90AA1, HSPA2, HSPA4, HSPA8, HSPG2, HYOU1, IMPA1, ITPA, KIF5B, KPNA2, KPNA4, KRT7, L1CAM, LAMP1, LAMP2, LCP1, LDHA, LDLR, LGMN, LMAN2, LMNA, MAD2L1, MAGOH, MAP2K1, MAP4, MAPK1, MAPK3, MAPRE1, MCM2, MCM4, MCM6, MDH1, ME1, MFGE8, MSN, MYH10, NAA15, NAMPT, NES, NME1, NMT1, NRCAM, NSF, NUCLEOLIN, NUDC, P4HB, PABPC1, PAFAH1B1, PCBP2, PCMT1, PDIA3, PDIA6, PFN1, PGLS, PGM1, PGM2, PHGDH, PKLR, PLEC, PLS1, POSTN, PPA1, PPIA, PRDX5, PRKAR1A, PRKG1, PSMC2, PSMD1, PSMD3, PSMD4, PSMD9, PSME3, PTGDS, PTPN11, RAC1, RAD23B, RDX, RHOA, RPL15, RPL27, RPL27A, RPL38, RPL7, RPS10, RPS11, RPS14, RPS19, RPS2, RPS23, RPS27A, RPS3, RPS6, RPS8, RPS9, RUVBL1, S100A10, S100A11, SCP2, SDHA, SFPQ, SH3GL1, SIL1, SIRPA, SNCA, SNRPA, SNRPD3, SNX5, SORD, SPP1, SPTAN1, STUB1, STX7, SYNPO, TALDO1, TFG, TIMP1, TIMP2, TMPO, TPD52, TPI1, TPM1, TPM3, TSN, TUFM, TXNDC5, UBE2L3, UCHL5, USP5, VAPA, VAT1, VBP1, VCL, VDAC1, VPS35, WDR77, YKT6

Column: 41598_2024_51427_MOESM2_ESM.xlsx-16_shMfn1_TMZ_Jensen_Enrichr-Unnamed_25
Caption: DMSO and shMfn1 TMZ cells, respectively, detected in three replicates per condition (Supplementary Dataset **S1**)  Supplementary Dataset S1
Genes (225): ACO1, ACO2, ACTN1, ACTR2, AGA, AGRN, ALB, ALDOA, ANGPT2, ANXA1, ANXA2, ANXA5, ANXA6, AP1B1, AP2B1, AP2M1, AP2S1, APEX1, APLP2, APOD, APOE, ARHGDIA, ARPC3, ARPC5, ARSA, ASL, ATP1B3, ATP6AP1, ATP6AP2, ATP6V0D1, ATP6V1E1, B2M, BIN1, BTD, CALR, CANX, CCT3, CCT6B, CD44, CDK2, CDV3, CFL1, CFL2, CLIC1, COPG1, COPG2, COX6B1, CTNNA1, CTNNB1, CTSB, CTSD, CUL4B, CYB5A, CYCS, DAG1, DBNL, DCPS, DDB1, DDX17, DNM1, DNM1L, DNM2, DPYSL2, DPYSL3, DYNC1LI1, EEF1A1, EEF1A2, EHD1, EIF2S1, EIF5A, ENG, ENO3, ENPP2, ERC1, ERP29, ESD, EZR, FAT1, FIS1, FKBP9, FLNA, FLNB, FN1, GPD1L, GRB2, GSR, GUSB, H4C1, HGS, HMCN1, HNRNPA1, HNRNPC, HSP90AA1, HSPA1A, HSPA2, HSPA4, HSPA8, HSPG2, IDH3A, IFNAR2, IGFBP7, ILF3, KIF5B, KPNA2, KPNA3, KPNB1, LAMP2, LAP3, LDLR, LIF, LIPA, LMNA, MAP2K1, MAP4, MAPK3, MAPRE1, MCM3, MDH2, ME1, MFGE8, MIF, MSN, MYH10, NAA15, NAGA, NEU1, NMT1, NPM1, NRAS, NRCAM, NSF, PAFAH1B1, PCMT1, PDIA4, PDIA6, PDLIM5, PFKP, PGD, PGK1, PGK2, PGLS, PGM1, PGM2, PHGDH, PICALM, PIN1, PLEC, PNP, PPIA, PPIB, PPP1CA, PRDX6, PSMA3, PSMB2, PSMC1, PSMC6, PSMD1, PSMD2, PSMD3, PSMD5, PSMD6, PSMD8, QSOX1, RAB10, RAB7A, RAN, RANGAP1, RBBP7, RCC2, RHOA, RPL15, RPL18A, RPL26, RPL7, RPS11, RPS12, RPS13, RPS17, RPS19, RPS20, RPS23, RPS5, RPS7, RPS8, S100A10, S100A11, SCP2, SDF4, SERPINF1, SERPINH1, SFN, SH3GL1, SIRPA, SKP1, SLC25A4, SNCA, SNRPN, SOD3, SORD, SPP1, SPTAN1, SPTBN1, SRRM1, STX7, SYNPO, TALDO1, TCP1, TFG, TIMP1, TMPO, TNPO1, TNPO2, TPD52, TPI1, TPT1, TRNT1, TXNL1, UCHL5, USP5, VDAC1, VPS35, WDR77, YARS1, YKT6, YWHAG

Column: 41598_2024_51427_MOESM2_ESM.xlsx-16_shMfn1_TMZ_Jensen_Enrichr-Unnamed_26
Caption: DMSO and shMfn1 TMZ cells, respectively, detected in three replicates per condition (Supplementary Dataset **S1**)  Supplementary Dataset S1
Genes (207): ACLY, ACTN1, ADSL, AGA, AGRN, AKR1A1, ALB, ALDOA, ANGPT2, ANXA1, ANXA4, ANXA5, ANXA6, AP1B1, AP1M1, AP2B1, AP2M1, AP2S1, APEX1, APLP2, APOE, ARHGDIB, ARSB, ATP1B3, ATP6AP1, ATP6AP2, ATP6V0D1, ATP6V1B2, ATP6V1D, ATP6V1E1, ATP6V1H, ATXN2L, B2M, CALR, CANX, CBR3, CBX1, CCL5, CCT2, CCT8, CD109, CD9, CDK2, CIAPIN1, CKAP5, CKB, CLIC1, COL1A1, COPG1, COPG2, COPS4, CORO7, CP, CPE, CRK, CTNNA1, CTSB, CTSD, CTTN, CYB5A, CYCS, DBNL, DCT, DCXR, DDB1, DDX17, DKK3, DLD, DNM1, DNM1L, DNM2, DPYSL3, DUT, DYNC1LI1, DYNLL1, EEF1A1, EEF1E1, EHD3, EIF4E, EIF5, EIF5A, EIF5B, ENO3, ESD, ETF1, EZR, FAH, FBXO2, FDPS, FIS1, FKBP4, FKBP9, FLNC, GNPDA1, GOT1, GSR, GUSB, HGS, HMCN1, HMOX1, HNRNPA1, HSP90AA1, HSPA4, HSPA9, IDH1, IFNAR2, IGF2R, KARS1, KHSRP, KPNA2, KPNA4, LAMP2, LDLR, MAD2L1, MAP2K1, MAPK1, MAPK3, MAPRE1, MATN2, ME1, MET, MIF, MYH7B, NAA15, NAMPT, NAPA, NEO1, NIT2, NME1, NRCAM, NSF, PCMT1, PDCD6IP, PDIA4, PFKM, PFN1, PGD, PGLS, PGM1, PGP, POSTN, PPID, PRDX6, PRKG1, PSMD1, PSMD2, PSMD3, PSMD5, PSMD6, PSMD7, PSMD8, PTPN11, RAB10, RAC1, RHOA, RPL18, RPL26, RPL6, RPS10, RPS12, RPS16, RPS2, RPS3, RPS6, RPS8, S100A10, SDHA, SERPINH1, SF3B1, SFN, SFPQ, SH3GL1, SKP1, SLC25A5, SNF8, SNRPE, SORD, SORT1, SPARCL1, SPTAN1, SPTBN1, SRRM1, STUB1, STX7, SYNPO, TALDO1, TFG, TIMP1, TIMP2, TLN1, TLN2, TMOD3, TMPO, TNPO2, TPI1, TPM1, TPM4, TPP2, TUFM, UGGT1, VCL, VDAC1, VPS35, WASF2, WDR77, YKT6, YWHAZ

Column: 41598_2024_51427_MOESM2_ESM.xlsx-16_shMfn1_TMZ_Jensen_Enrichr-Unnamed_27
Caption: DMSO and shMfn1 TMZ cells, respectively, detected in three replicates per condition (Supplementary Dataset **S1**)  Supplementary Dataset S1
Genes (203): ABHD14B, ACOT7, ACP1, ACTN1, ACTN4, ACTR3, ADRM1, ADSL, ALB, ALDOA, ANXA1, ANXA2, ANXA6, AP1B1, AP2M1, APLP2, APOE, ARPC2, ARSB, ASNS, ATP1B3, ATP5MF, ATP6V1C1, ATP6V1D, B2M, BUB3, CALR, CAPN2, CASP8, CBR3, CD44, CFL1, COPE, COPZ1, COTL1, CPE, CTNNA1, CTNNB1, CTSB, CTSD, CUL4A, CXCL10, DBNL, DCXR, DDB1, DDX17, DNAJB11, DNM1, DNM1L, DNM2, DPYSL2, EEF1A1, EEF1A2, EHD3, EIF4B, EIF4E, EIF4G1, EIF5A, EIF5B, ENG, EPN2, ERP29, ERP44, EWSR1, FBXO2, FKBP3, FKBP4, FLNC, FUS, GAA, GLO1, GLRX3, GNAS, GNPDA2, GOT2, GSN, GSTM1, GUSB, H4C1, HADHB, HMCN1, HNRNPK, HNRNPL, HSP90AA1, HSPA1L, HSPA2, HSPA4, HSPA8, HSPG2, IGF2R, ITPA, KPNA4, KPNB1, KRT7, LDLR, MAGOH, MAP2K1, MAP4, MAPK1, MARCKSL1, MATN2, MCM2, MCM3, MCM6, MDH1, MDH2, MFGE8, MPRIP, MSN, MYH10, MYH7B, NAA15, NEO1, NES, NME1, NONO, NRCAM, NUCLEOLIN, OTUB1, P4HB, PAFAH1B1, PAICS, PCMT1, PCOLCE, PDCD6IP, PDIA3, PFKM, PGD, PGLS, PGM2, PHGDH, PIN1, PKM, PLBD2, PLS1, POSTN, PPIA, PPIB, PPID, PRKAR1A, PROCR, PSMA6, PSMB3, PSMC1, PSMC2, PSMD3, PSMD5, PSMD6, PSMD7, PSMD9, RAB11B, RAB1A, RAB7A, RAC1, RAN, RAP2B, RHOA, RPL15, RPL18, RPL23, RPL27, RPL28, RPL7, RPS11, RPS12, RPS13, RPS3A, RPS5, RPS6, RPS7, SDHA, SERPINF1, SFPQ, SH3BGRL3, SIRPA, SLC25A5, SNCA, SND1, SNX5, SOD1, SOD2, SPTBN1, STX7, SULF2, SYNPO, TCEA1, TCP1, TF, TIMP1, TKT, TNPO1, TPD52, TPM1, TPM4, USP5, VCL, VDAC1, VIM, VPS35, WASF2, XPNPEP1, YKT6, YWHAZ

Column: 41598_2024_51427_MOESM2_ESM.xlsx-16_shMfn1_TMZ_Jensen_Enrichr-Unnamed_28
Caption: DMSO and shMfn1 TMZ cells, respectively, detected in three replicates per condition (Supplementary Dataset **S1**)  Supplementary Dataset S1
Genes (201): ACLY, ACOT7, ACP1, ACTL6A, ACTN4, ADSL, AGT, AKR1A1, ALB, ALDOC, ANGPT2, ANXA1, ANXA2, ANXA5, AP1B1, AP1M1, AP2M1, APEX1, APOE, ARHGDIB, ARPC2, ARSA, ARSB, ATP1B3, ATP6V0D1, ATP6V1A, ATP6V1B2, ATP6V1C1, ATP6V1E1, ATXN2L, B2M, BIN1, CA6, CALR, CAP1, CD44, CKM, CLIC1, CNPY2, COPE, COX6B1, CTNNB1, CTPS1, CTSB, CXCL10, DBNL, DDX17, DLD, DNAJA1, DNM1L, DNM2, DPYSL2, DPYSL3, DYNC1LI1, DYNLL1, DYNLL2, EEF1G, EHD1, EIF3L, ENAH, ENPP5, EOGT, EPN2, ERAP1, FARSB, FBXO2, FKBP1A, FKBP3, FKBP4, FLNC, FN1, GLRX3, GNB1, GOT2, GSN, GSR, GUSB, HADH, HADHB, HDHD2, HGS, HMCN1, HNRNPA1, HNRNPAB, HNRNPH1, HNRNPK, HSP90AA1, HSPA4, HSPG2, IGF2R, IGFBP7, KCTD12, LAMP2, LCP1, MAP2K1, MAPK3, MCM3, MCM4, MDH1, MDH2, MET, MINPP1, MPRIP, MTAP, MYH9, NAMPT, NASP, NEO1, NES, NUCLEOLIN, OAF, P4HB, PABPC1L, PAFAH1B1, PDCD6IP, PDIA3, PDIA4, PDIA6, PDLIM5, PFKL, PFKM, PFKP, PGAM1, PGD, PGK1, PGM1, PICALM, PKM, PLS1, POSTN, PPID, PPIH, PSMA4, PSMA6, PSMD1, PSMD2, PSMD4, PSMD6, PSMD7, PSMD8, PSME1, PSME3, RAC1, RAN, RANGAP1, RAP2B, RDX, RHOA, RPL23, RPL26, RPL35A, RPL38, RPS11, RPS12, RPS19, RPS2, RPS3A, RPS6, RPS8, RPSA, RRM2, RTN3, SCLY, SDF2, SDHA, SERPINF1, SF3A1, SH3GL1, SIL1, SNCA, SNRPA, SNX5, SOD1, SOD2, SPTAN1, SPTBN1, SSBP1, STX12, STX7, SYNPO, TAGLN2, TALDO1, TCP1, TF, TKT, TLN1, TMOD3, TMPO, TPI1, TPM1, TPM4, TPT1, TXN, TXNDC5, USP5, VCL, VDAC1, VPS28, YKT6, YWHAG, YWHAZ

Column: 41598_2024_51427_MOESM2_ESM.xlsx-16_shMfn1_TMZ_Jensen_Enrichr-Unnamed_29
Caption: DMSO and shMfn1 TMZ cells, respectively, detected in three replicates per condition (Supplementary Dataset **S1**)  Supplementary Dataset S1
Genes (189): ABI1, ACP1, ACTN1, ACTN4, AGT, AIMP2, ALB, ANXA1, ANXA2, ANXA4, ANXA5, AP1B1, AP1M1, AP2B1, AP2M1, APOE, ARCN1, ARPC2, ARPC5, ATP1B3, ATP6V0D1, ATP6V1E1, B2M, BIN1, BLVRA, CANX, CD9, CKM, CLIC1, CNPY2, COPB2, COPZ1, CTNNB1, CTSA, CTSB, CTSD, CTTN, CYCS, DAG1, DCT, DKK3, DNM1, DNM2, DPYSL3, DSTN, EEF1A1, EFHD2, EHD3, EIF2A, EIF3E, EIF3I, EIF4G1, EIF5B, ENPP2, EWSR1, EZR, FARSB, FBXO2, FKBP1A, FKBP4, FUS, GAPDH, GART, GLRX3, GNAS, GOT1, GOT2, GSR, GSS, GUSB, H4C1, HADH, HDHD2, HGS, HNRNPA3, HNRNPC, HNRNPF, HSP90AA1, HSP90B1, HSPA4, HSPA8, HSPG2, IDH1, IDH2, ILF3, KPNB1, KRT7, LAP3, LDLR, LGMN, MAGOH, MAP1B, MAP2K1, MAPK3, MAPRE1, MARCKS, MCM3, MDH2, MYH10, MYH9, NASP, NES, NME1, NMT1, NPM1, NSF, PAFAH1B1, PCMT1, PDCD6IP, PDIA3, PDIA6, PGD, PGM1, PKLR, PKM, PLEC, PLIN3, PLS1, PPA1, PPIA, PPP1CA, PRDX6, PRKAR1A, PSMA4, PSMC1, PSMC3, PSMD1, PSMD3, PSMD4, PSMD7, PSMD9, PSME1, PTGDS, PTGES3, RAB10, RAB1A, RAB5C, RAB7A, RAN, RANGAP1, RAP2B, RCN1, RDX, RPL18A, RPL27A, RPL28, RPS11, RPS12, RPS26, RPS27A, RPS3A, RPS5, RPS6, RPS9, RTN3, SCP2, SERPINF1, SH3GL1, SIL1, SLC25A4, SNCA, SND1, SNRPD3, SNX6, SRRM1, SYNPO, TAGLN2, TALDO1, TCN2, TCP1, TF, TIMP1, TLN1, TMPO, TNPO2, TPD52, TPI1, TPM1, TPM3, TPM4, UBAP2L, UCHL5, VCL, VDAC1, VPS28, VPS35, WDR77, YWHAH, YWHAZ

Column: 41598_2024_51427_MOESM2_ESM.xlsx-16_shMfn1_TMZ_Jensen_Enrichr-Unnamed_30
Caption: DMSO and shMfn1 TMZ cells, respectively, detected in three replicates per condition (Supplementary Dataset **S1**)  Supplementary Dataset S1
Genes (177): AAK1, ABI1, ACLY, ACTN1, ACTN4, AKR1A1, ALB, ALDOA, ANXA1, ANXA2, ANXA5, AP1M1, AP2B1, AP2M1, APEX1, APLP2, ARCN1, ARPC3, ARSA, ATP1B3, ATP6AP1, ATP6V0D1, B2M, BCL2L13, CA14, CACYBP, CANX, CD44, CD9, CDK2, CKAP5, CLIC1, CMPK1, CNPY3, COL5A1, COPB2, COPZ1, COX6B1, CP, CS, CTNNB1, CTSA, CTSB, CTSD, CTTN, CXCL10, DAG1, DBNL, DCT, DDB1, DDX17, DDX39A, DLD, DNM1, DNM2, DYNC1H1, DYNC1LI1, EEF1A1, EEF2, EIF3B, EIF4E, EIF5A, EIF6, EML2, ENG, EPDR1, ERAP1, EZR, FKBP4, GALK1, GAPDH, GLB1, GLRX3, GNAS, GOT2, GPD1, GSR, GSTO1, GUSB, HADH, HGS, HMCN1, HMOX1, HNRNPA2B1, HSP90AA1, HSPA4, HSPG2, IDH2, IFNAR2, KARS1, LAMB2, LCP1, LDLR, MAP1B, MAP2K1, MCM4, MIF, MTHFD1, NAA15, NIT2, NME1, NMT1, NRCAM, NSF, NSFL1C, PAFAH1B2, PDIA4, PGAM1, PGP, PICALM, PLBD2, PPA1, PPID, PPP1CA, PRKAR1A, PRKG1, PSMA2, PSMA6, PSMB1, PSMC3, PSMC5, PSMD2, PSMD3, PSMD4, PSMD6, PSME2, RAB10, RAB1A, RAP2B, RCC2, RENBP, RHOA, RPL26, RPL27, RPL28, RPL38, RPS11, RPS13, RPS21, RPS23, RPS25, RPS5, RPS7, RPS8, RTN3, SCP2, SDC4, SERPINF1, SF3B1, SH3GL1, SLC25A5, SMPDL3A, SNCA, SND1, SNRPD3, SNRPN, SOD1, SORD, SORT1, SSBP1, STX7, TF, TFG, TLN1, TLN2, TM4SF1, TMOD3, TPI1, TPM3, TRNT1, TUFM, TXNRD1, UCHL5, UGGT1, VDAC1, VPS28, YWHAG

Column: 41598_2024_51427_MOESM2_ESM.xlsx-16_shMfn1_TMZ_Jensen_Enrichr-Unnamed_31
Caption: DMSO and shMfn1 TMZ cells, respectively, detected in three replicates per condition (Supplementary Dataset **S1**)  Supplementary Dataset S1
Genes (162): AAK1, ACOT7, ACTN1, ACTN4, ADSL, AGRN, ALB, AMPD2, ANXA1, ANXA2, ANXA4, ANXA5, AP1B1, AP2B1, API5, APOE, ARSA, ATP1B3, ATP5MF, ATP6V0D1, ATP6V1A, ATP6V1B2, ATXN2L, B2M, BIN1, CA14, CADM1, CANX, CD44, CD9, CDK2, CDV3, COL1A1, COPA, COPB2, COPG2, CTNNB1, CTPS1, CTSB, CTSD, CTTN, CYCS, DBNL, DCT, DDX39B, DNM2, DPYSL2, DYNC1LI1, EEF1G, EIF2S2, EML2, EPN2, ERP29, EWSR1, FASN, FUCA1, GAA, GAPDH, GNAS, GNB1, GNS, GOT2, GSR, HGS, HMCN1, HNRNPD, HPRT1, HSP90AA1, HSPA1L, HSPA2, HSPA8, HSPE1, HSPG2, IDH2, ILF3, KRT7, L1CAM, LCP1, MAPK1, MAPK3, MCM3, MCM4, MCM5, MDH1, MET, MIF, NIF3L1, NME1, NMT1, NSF, NSFL1C, NUCLEOLIN, OTUB1, PAFAH1B1, PDIA3, PDIA4, PDIA6, PFN1, PGD, PGM1, PIN1, PLEC, PLS1, PMEL, PRDX5, PRDX6, PSMA2, PSMD1, PSMD12, PSMD5, PSMD7, PTGDS, RAB11B, RAB7A, RANBP1, RAP2B, RDX, RHOA, RPL26, RPL38, RPS10, RPS12, RPS28, RPS5, RPS8, RTN3, S100A11, SCP2, SDHA, SERPINB6, SERPINF1, SF3B4, SLC25A4, SLC25A5, SND1, SNRPA, SNRPE, SOD3, SORD, SORT1, SPTBN1, STX7, SYNPO, TBCA, TCP1, TF, TFG, TKT, TLN1, TLN2, TM4SF1, TMOD3, TMPO, TNPO2, TPM3, TPM4, TPT1, TUBA4A, TUFM, VDAC1, VPS28, ZYX

Column: 41598_2024_51427_MOESM2_ESM.xlsx-16_shMfn1_TMZ_Jensen_Enrichr-Unnamed_32
Caption: DMSO and shMfn1 TMZ cells, respectively, detected in three replicates per condition (Supplementary Dataset **S1**)  Supplementary Dataset S1
Genes (168): ACOT7, ACTN1, ADRM1, AIMP1, ANXA1, ANXA2, ANXA4, AP1B1, AP2B1, AP2M1, API5, ASS1, ATP5MF, ATP6AP1, ATP6V0D1, ATP6V1B2, ATP6V1E1, B2M, BAX, CALD1, CANT1, CANX, CAPRIN1, CDK2, CNPY2, COPA, COPG1, COPZ1, COX6B1, CP, CTNNB1, CTPS1, CTSB, CTSD, CYCS, DBNL, DCT, DLD, DNAJB11, DNM1, DNM2, DPYSL2, DSTN, DYNC1LI1, DYNLRB1, EEF1A1, EEF1A2, EIF2S1, EIF3G, ENAH, EPN2, ERP29, EWSR1, EZR, FAT1, FBXO2, FDPS, FIS1, FKBP4, FKBP9, FN1, FUS, GALC, GALK1, GAPDH, GLB1, GLO1, GLRX3, GNAS, GOT2, GSR, HADHB, HDHD2, HGS, HNRNPC, HSP90AA1, HSPA2, HSPA8, HSPE1, IDH1, IFNAR2, KRT7, LAP3, LGMN, MAP1B, MAP2K1, MAPK3, MCM2, MCM3, MCM5, MCM6, MET, MIF, MYH9, MYL6, NCSTN, NME1, NMT1, NSF, NUCB1, NUCLEOLIN, NUDT21, PFN1, PGD, PICALM, PLAA, PMEL, PMM2, PPA1, PPT1, PRKAR1A, PROCR, PSAT1, PSMA1, PSMA6, PSMD2, PSMD4, PSMD5, PSME3, PTPN11, RAB10, RAB1A, RAB7A, RANGAP1, RNASE4, RPL23, RPL28, RPL38, RPS13, RPS23, RPS27, RPSA, S100A10, SCP2, SDHA, SERPINF1, SH3GL1, SHMT2, SLC25A4, SNCA, SND1, SNRPA1, SNRPD2, SNRPD3, SOD1, SPTBN4, SRRM1, SSRP1, STX12, TAGLN2, TF, TKT, TLN1, TMOD3, TPD52, TPI1, TPM1, TPM3, TRNT1, TUFM, TXNL1, UBE2V2, VCL, VCP, VDAC1, VPS28, WDR77, XPNPEP1

Column: 41598_2024_51427_MOESM2_ESM.xlsx-16_shMfn1_TMZ_Jensen_Enrichr-Unnamed_33
Caption: DMSO and shMfn1 TMZ cells, respectively, detected in three replicates per condition (Supplementary Dataset **S1**)  Supplementary Dataset S1
Genes (151): ACTN1, ACTN4, ADRM1, AGT, ANXA1, ANXA2, ANXA5, AP2B1, APEX1, ARL3, ASS1, ATP1B3, ATP6AP1, ATP6V0D1, CANX, CAPRIN1, CD109, CD44, CKAP5, CNBP, CNPY2, COPA, COPE, COPS4, CPE, CS, CTNNB1, CTSA, CTSB, CTTN, CXCL10, CYCS, DCT, DCXR, DDX39A, DNM1, DNM2, DPP7, DPYSL2, DYNC1I2, DYNC1LI1, DYNLL1, EEF1A1, EEF1A2, EEF1D, EEF2, EIF3H, ENG, EOGT, ERC1, EWSR1, EZR, FKBP4, FUS, GALK1, GAPDH, GOT2, GPD1, HADHB, HARS2, HDHD2, HGS, HMOX1, HPRT1, HSP90AA1, HSPA4, HSPE1, HSPG2, IGF2R, IGFBP4, IGSF8, LAMB1, LAP3, MANBA, MAP2K1, MAPK3, MAPRE1, MARCKS, MCM2, MCM4, MCM6, MDH1, MTPN, MYH9, NAPA, NME1, NPM1, NSF, NUCB1, NUCLEOLIN, PABPC1, PAFAH1B1, PDIA3, PGD, PIN1, PLBD2, POSTN, PPIA, PPIB, PPID, PPIH, PRDX6, PROCR, PSMA3, PSMA5, PSMC2, PSMD2, PSMD3, PSME1, RAB5C, RAB7A, RBM8A, RHOA, RPL23, RPL28, RPS11, RPS12, RPS20, RPS5, RPS7, RPS8, RPSA, SCP2, SDC4, SERPINF1, SFPQ, SHMT1, SHMT2, SIL1, SNX5, SORT1, SPARCL1, STUB1, STX12, SYNPO, TALDO1, TCEA1, TCP1, TF, TFG, TLN2, TMOD3, TPM1, TRIM28, TTLL12, TXN, UBE2N, VCL, VCP, VDAC1, YWHAZ

Column: 41598_2024_51427_MOESM2_ESM.xlsx-16_shMfn1_TMZ_Jensen_Enrichr-Unnamed_34
Caption: DMSO and shMfn1 TMZ cells, respectively, detected in three replicates per condition (Supplementary Dataset **S1**)  Supplementary Dataset S1
Genes (156): AAK1, ABI1, ACLY, ACTN4, ADSL, ALB, ALDOA, ANGPT2, ANXA2, ANXA5, APLP2, ARL3, ARPC3, ARPC4, ASS1, ATP1B3, ATP5MF, ATP6AP2, ATP6V0D1, ATP6V1B2, BTD, CALU, CANT1, CD44, CMPK1, COPA, COPS5, COPZ1, CORO7, CTNNB1, CTTN, CXCL10, CYB5A, DBNL, DCXR, DDX39B, DDX6, DKK3, DLD, DNM1, DPYSL2, DPYSL3, EEF1A1, EEF1A2, EIF2A, EIF2S2, EIF3A, EIF3F, EML2, EZR, FH, FKBP1A, FKBP9, FLII, FN1, FUS, GAA, GAPDH, GART, GNAI2, GNB1, GOT2, GSN, GSTO1, HGS, HNRNPC, HNRNPK, HSP90AA1, HSP90B1, HSPA1A, HSPA4, HSPA8, HSPG2, IGF2R, ILF3, LAP3, LCP1, MATN2, MCM2, MCM4, MCM5, MDH2, MFGE8, MIF, NAMPT, NAP1L1, NME1, NMT1, NUCLEOLIN, PABPC1, PAFAH1B1, PAICS, PDIA3, PDIA4, PDIA6, PFKM, PGAM1, PGD, PGP, PMEL, POSTN, PPIB, PPP1CA, PRDX6, PRKAR1A, PSAP, PSMA1, PSMC2, PSMC5, PSMD12, PSMD2, PSMD3, PSMD5, PSME3, RAB11B, RAB1B, RAB7A, RAD23B, RAN, RANGAP1, RAP2B, RCN1, RHOA, RPL26, RPL27, RPL28, RPS10, RPS11, RPS21, RPS25, RPS6, RPS9, SDC4, SDHA, SFN, SLC25A5, SND1, SNX6, SOD1, SOD2, SORT1, SPTBN4, STRAP, STUB1, STX12, TCEA1, TCP1, TF, TLN1, TLN2, TPM1, TPM3, TUFM, UBE2V2, VDAC1, XPNPEP1

Column: 41598_2024_51427_MOESM2_ESM.xlsx-16_shMfn1_TMZ_Jensen_Enrichr-Unnamed_35
Caption: DMSO and shMfn1 TMZ cells, respectively, detected in three replicates per condition (Supplementary Dataset **S1**)  Supplementary Dataset S1
Genes (159): ABI1, ACLY, ACO1, ACOT1, ACTL6A, ALB, ANXA1, ANXA2, AP1B1, APEX1, API5, APOE, APRT, ARL3, ARPC5, ASAH1, ATP5MF, ATP6AP2, ATP6V0D1, ATP6V1A, BCL2L13, BIN1, BTD, CALU, CANT1, CBX3, CMPK1, CNN3, CNPY2, COL1A1, COPB1, COPB2, COPS7A, COPZ1, CORO7, COX6B1, CTNNB1, CYCS, DBNL, DDX39B, DDX5, DDX6, DKK3, DNM1, DNM2, DPYSL2, DPYSL3, DYNC1LI1, DYNLL1, EEF1A1, EIF2S1, EIF3M, EML2, ERP29, EZR, FBXO2, FH, FKBP1A, FKBP3, FKBP4, FUCA1, GAA, GAPDH, GART, GNAS, GSTO1, HARS2, HSPA1L, IDH1, IDH2, IFNAR2, IGF2R, KARS1, KCTD12, KRT7, L1CAM, LAP3, LGMN, MANBA, MAP1B, MCM2, MCM3, MCM6, MET, MFGE8, MIF, MINPP1, MYH9, NAMPT, NEU1, NME1, NUCLEOLIN, PABPC1, PAFAH1B1, PFKM, PFKP, PFN1, PIN1, PKM, PLAA, PLEC, PLIN3, PMEL, PPA1, PPIA, PPP1CA, PPP2R1A, PPT1, PRKAR1A, PSMA4, PSMA6, PSMC3, PSMC6, PSMD1, PSMD2, PSMD3, PSME1, RAB11B, RAB1B, RAB5C, RAB7A, RBM8A, RHOA, RPL12, RPL28, RPS10, RPS13, RPS20, RPS23, RPS5, RPS6, RPS8, RPSA, RTN3, SERPINF1, SH3GL1, SHMT2, SND1, SNRPA, SNRPN, SOD1, SORBS1, SORD, SRRM1, STUB1, STX7, TLN1, TM4SF1, TMPO, TPD52L2, TPM4, TWF1, TXNDC9, UCHL5, VCL, VPS26A, VPS28, WDR77, YWHAZ
